Paper: PMC8978419
Source: Rummagene, which extracts columns of genes from supplementary tables. Genes are given as human symbols even where the study used another organism, and not in the table's order.

Column: 12920_2022_1215_MOESM1_ESM.xlsx-4hrs_WS-CM-Unnamed_4; 12920_2022_1215_MOESM1_ESM.xlsx-4hrs_WS-CM-Unnamed_5
Caption: were a few common genes at 4 h (6 genes) exposure, and 24 h (**1**)  Additional file 1. showing the genes listed in Figure 1: “Significant DEGs were identified with low, medium and high dose of WS-CM at 4hrs (Tab 1) and 24hrs (Tab 2) exposure. Genes highlighted yellow were consistently observed in all three doses. Genes highlighted in orange were observed in both medium and high doses, but not low dose. Log2 fold change cut-off is set to ±2 and p-value ≤ 0.05. A list of genes identified across both exposure times (4hrs and 24hrs), and within each dose (low, medium and high) is provided in Tab 3.”
Genes (56): ACKR3 ADM AHRR ALDH1A3 ANGPTL4 ARTN C5AR2 CISH CLEC2B CYP1A1 CYP1B1 DEPP1 DUSP2 EGLN3 EPGN ESM1 FOSL1 FOXE1 FZD10 FZD8 GMNC GPR68 HILPDA HK2 HMOX1 IL19 IL1RN IL20 IL24 IL6 KDR KRT40 LHX4 LPAR6 MAB21L3 NDRG1 NPTX1 PDGFA PGF PLAU PLIN2 PPP1R3C PPP1R3G PTGS2 SHISA7 SLC16A1 SLC2A3 SOCS1 SPOCD1 SPRY1 STC1 TCAF2 TGM1 THBD TIPARP UGT1A7

Column: 12920_2022_1215_MOESM1_ESM.xlsx-4hrs_WS-CM-Unnamed_8; 12920_2022_1215_MOESM1_ESM.xlsx-4hrs_WS-CM-Unnamed_9
Genes (92): ACKR3 ADM AHRR AJAP1 ALDH1A3 ANGPTL4 AOC3 AQP2 AQP6 ARTN BEST1 C5AR2 CAV1 CISH CLCF1 CLEC2B CYP1A1 CYP1B1 DEPP1 DLC1 DUSP2 EDN2 EEF1A2 EFNA1 EGLN3 EPGN EPOP EREG ESM1 F2RL3 FAM110B FGR FOSL1 FOXE1 FZD10 FZD8 GALNT9 GAS1 GPER1 GPR68 GPRC5A HGFAC HILPDA HK2 HMOX1 IFNE IL19 IL1RN IL20 IL33R IP6K3 KCNH8 KDR KRT40 LPAR6 NDRG1 NFKBID NPTX1 ODC1 OR4Q3 OVOL1 PCK1 PDGFA PGF PLAU PLIN2 PPP1R3B PPP1R3C PPP1R3G PTGS2 PTHLH RGS16 RGS2 SHISA7 SLC16A1 SLC2A3 SOCS1 SPDEF SPOCD1 SPRY1 SRXN1 STC1 SYDE1 TCAF2 TESC TGM1 TIPARP TRIM46 UGT1A1 UGT1A4 UGT1A6 UGT1A7

Column: 12920_2022_1215_MOESM1_ESM.xlsx-24hrs_WS-CM-Unnamed_0
Genes (137): ABLIM2 ADAMTS15 AJAP1 AKR1C1 AKR1C2 ALOX12 ANGPTL4 ANKDD1A ANKRD37 AQP5 AQP6 ASCL2 B3GNT6 BMF C2CD4A C5AR2 CA9 CBX2 CD300A CDC25B CEACAM7 CHAC1 CHRNA7 CHST1 CKM CLDN10 CLEC2B CLMP COXFA4L2 CPA4 CXCR4 CYP1A1 CYP1B1 CYP24A1 CYSRT1 DAB2 DISP3 DKK3 DLC1 E2F7 EDC3 EGLN3 EGR3 ETNK2 FAM89A FGF1 FGFBP1 FGR FOXA3 FOXI1 FST FZD10 FZD8 G0S2 GJB1 GJB6 GLUL GPR153 GPX2 HAS2 HILPDA HMOX1 IL19 IL20 IL24 IL33R IP6K3 ITGB7 KCNIP3 KIF21B KRT14 LDHA LGALS1 LGALS7B LOX LOXL2 LPAR6 LRP8 MAF MDGA1 MEX3D MIMS1 MPP2 MT1E MT1G MT1M MUC5AC NFE2 NMB OCA2 ODC1 OLFM1 OR13A1 PAG1 PDGFB PFKFB3 PFKFB4 PGF PKIA PLAT PLOD2 PPP1R3C PRIMA1 PTPRR RAB5IF RASSF3 REN RGS16 RIMKLA RND1 RPP25 SCNN1G SECTM1 SHISA7 SHISAL1 SIM2 SLC26A9 SLC28A1 SLC47A1 SLC7A11 SLC7A5 SOX9 SPDEF STAC2 STC1 TCAF2 TG THBD THEMIS2 TIPARP TNFSF12 TNS1 TPRA1 USH1G VGLL3 WFDC5 WNT10A

Column: 12920_2022_1215_MOESM1_ESM.xlsx-24hrs_WS-CM-Unnamed_1
Genes (140): ABLIM2 ADAMTS15 AHRR AJAP1 AKR1C1 AKR1C2 ALOX12 ANGPTL4 ANKDD1A ANKRD37 AQP5 AQP6 ASCL2 B3GNT6 BMF C2CD4A C5AR2 CA9 CBX2 CD300A CDC25B CEACAM7 CHAC1 CHRNA7 CHST1 CKM CLDN10 CLEC2B CLMP COXFA4L2 CPA4 CXCR4 CYP1A1 CYP1B1 CYP24A1 CYSRT1 DAB2 DISP3 DKK3 DLC1 E2F7 EDC3 EGLN3 EGR3 ETNK2 FAM89A FGF1 FGFBP1 FGR FOXA3 FOXI1 FST FZD10 FZD8 G0S2 GJB1 GJB6 GLUL GPR153 GPX2 HAS2 HILPDA HMOX1 IL19 IL20 IL24 IL33R IP6K3 ITGB7 KCNIP3 KIF21B KRT14 LDHA LGALS1 LGALS7B LOX LOXL2 LPAR6 LRP8 MAF MDGA1 MEX3D MIMS1 MPP2 MT-ND1 MT1E MT1G MT1M MUC5AC NFE2 NMB OCA2 ODC1 OLFM1 OR13A1 PAG1 PDGFB PFKFB3 PFKFB4 PGF PKIA PLAT PLOD2 PPP1R3C PRIMA1 PTPRR RAB5IF RASSF3 REN RGS16 RIMKLA RND1 RPP25 RPSA2 SCNN1G SECTM1 SHISA7 SHISAL1 SIM2 SLC26A9 SLC28A1 SLC47A1 SLC7A11 SLC7A5 SOX9 SPDEF STAC2 STC1 TCAF2 TG THBD THEMIS2 TIPARP TNFSF12 TNS1 TPRA1 USH1G VGLL3 WFDC5 WNT10A

Column: 12920_2022_1215_MOESM1_ESM.xlsx-24hrs_WS-CM-Unnamed_4
Genes (211): ABCC3 ABLIM2 ADAMTS1 ADAMTS7 ADCY1 AJAP1 AKR1C1 AKR1C2 ALAS1 ALOX12 ANGPTL4 ANO1 AQP5 AQP6 AREG ASNS AURKB B3GNT6 BEGAIN C2CD4A C2CD4B C5AR2 CA9 CARD11 CBX2 CCL22 CD300A CDC25B CDK18 CEACAM1 CEACAM5 CEACAM6 CEACAM7 CHAC1 CHRNA7 CHST1 CILP2 CLDN10 CLDN9 CLEC2B CLMP COL3A1 COL8A2 COXFA4L2 CPA4 CXCR4 CYP1A1 CYP1B1 CYP24A1 CYP4F3 DAB2 DDX25 DISP3 DKK3 DLC1 DLK2 E2F7 EDC3 EDN1 EGLN3 EGR1 EGR3 EIF3CL ENPP1 EPHX4 ESM1 ETNK2 ETV5 FAM89A FERMT3 FEZ1 FGFBP1 FGFR4 FGR FOXA3 FOXN1 FST FZD10 FZD8 G0S2 GCNT3 GCOM1 GJB6 GLUL GNG7 GPER1 GPR153 GPX2 HBEGF HILPDA HLA-DMB HMOX1 IL19 IL20 IL33R ITGB7 KIF21B KIF26A KRT14 KRT24 KRT6A KRT6C KRT86 LGALS1 LGALS7B LOX LOXL2 LPAR6 LRP8 MAB21L3 MAF MDGA1 MEX3D MIMS1 MN1 MPP2 MT1A MT1E MT1F MT1G MT1H MT1M MT1X MT2A MUC2 MUC5AC MXRA5 MYEOV MYRF MYZAP NCCRP1 NFE2 NID2 NMB NOS2 NRCAM OCA2 ODC1 OLFM1 OSGIN1 PDGFB PFKFB3 PFKFB4 PGD PGF PIF1 PKIA PLAAT5 PLAT PLOD2 PNCK POSTN PPARG PRIMA1 PSRC1 PTPRR RAB5IF RAPGEF3 RASSF3 REN RFLNB RGS16 RHOH RIMKLA RND1 RPP25 RPS10 RTN4RL2 SCNN1G SECTM1 SEMA3B SERPINB4 SGPP1 SHISA2 SHISAL1 SLC10A6 SLC1A5 SLC26A9 SLC28A1 SLC30A1 SLC30A2 SLC47A1 SLC6A15 SLC7A11 SLC7A5 SLC9A2 SOX9 SPDEF SRXN1 ST8SIA5 STC1 STC2 STON1 SYN1 SYNGR3 TCAF2 THBD TIPARP TMC7 TMEM200A TNFAIP3 TNS1 TPRA1 TRIB3 TULP1 UGT1A6 UGT1A7 USH1G VGLL3 WNT10A ZDHHC18

Column: 12920_2022_1215_MOESM1_ESM.xlsx-24hrs_WS-CM-Unnamed_5
Genes (213): ABCC3 ABLIM2 ADAMTS1 ADAMTS7 ADCY1 AHRR AJAP1 AKR1C1 AKR1C2 ALAS1 ALOX12 ANGPTL4 ANO1 AQP5 AQP6 AREG ASNS AURKB B3GNT6 BEGAIN C2CD4A C2CD4B C5AR2 CA9 CARD11 CBX2 CCL22 CD300A CDC25B CDK18 CEACAM1 CEACAM5 CEACAM6 CEACAM7 CHAC1 CHRNA7 CHST1 CILP2 CLDN10 CLDN9 CLEC2B CLMP COL3A1 COL8A2 COXFA4L2 CPA4 CXCR4 CYP1A1 CYP1B1 CYP24A1 CYP4F3 DAB2 DDX25 DISP3 DKK3 DLC1 DLK2 E2F7 EDC3 EDN1 EGLN3 EGR1 EGR3 EIF3CL ENPP1 EPHX4 ESM1 ETNK2 ETV5 FAM89A FERMT3 FEZ1 FGFBP1 FGFR4 FGR FOXA3 FOXN1 FST FZD10 FZD8 G0S2 GCNT3 GCOM1 GJB6 GLUL GNG7 GPER1 GPR153 GPX2 HBEGF HILPDA HLA-DMB HMOX1 IL19 IL20 IL33R ITGB7 KIF21B KIF26A KRT14 KRT24 KRT6A KRT6C KRT86 LGALS1 LGALS7B LOX LOXL2 LPAR6 LRP8 MAB21L3 MAF MDGA1 MEX3D MIMS1 MN1 MPP2 MT-ND1 MT1A MT1E MT1F MT1G MT1H MT1M MT1X MT2A MUC2 MUC5AC MXRA5 MYEOV MYRF MYZAP NCCRP1 NFE2 NID2 NMB NOS2 NRCAM OCA2 ODC1 OLFM1 OSGIN1 PDGFB PFKFB3 PFKFB4 PGD PGF PIF1 PKIA PLAAT5 PLAT PLOD2 PNCK POSTN PPARG PRIMA1 PSRC1 PTPRR RAB5IF RAPGEF3 RASSF3 REN RFLNB RGS16 RHOH RIMKLA RND1 RPP25 RPS10 RTN4RL2 SCNN1G SECTM1 SEMA3B SERPINB4 SGPP1 SHISA2 SHISAL1 SLC10A6 SLC1A5 SLC26A9 SLC28A1 SLC30A1 SLC30A2 SLC47A1 SLC6A15 SLC7A11 SLC7A5 SLC9A2 SOX9 SPDEF SRXN1 ST8SIA5 STC1 STC2 STON1 SYN1 SYNGR3 TCAF2 THBD TIPARP TMC7 TMEM200A TNFAIP3 TNS1 TPRA1 TRIB3 TULP1 UGT1A6 UGT1A7 USH1G VGLL3 WNT10A ZDHHC18

Column: 12920_2022_1215_MOESM1_ESM.xlsx-24hrs_WS-CM-Unnamed_8
Genes (299): ABCC3 ADAMTS1 AHRR AJAP1 AKR1C1 AKR1C2 AKR1C3 ALAS1 ALDH1A3 ALOX12 ANGPTL4 ANKDD1A ANO1 ANXA10 AQP5 AQP6 AREG ARTN ASB2 ASCL2 ASNS ATP13A2 AURKB BEGAIN BICDL1 C11orf96 C2CD4A C5AR2 CA9 CABYR CALB2 CBX2 CCNA2 CDC25B CDK18 CEACAM1 CEACAM5 CEACAM6 CEACAM7 CHAC1 CHRNA7 CHST1 CHTF8 CILP2 CLDN10 CLDN9 CLEC2B CLMP CLSPN CNN3 CNTNAP2 COL8A2 COXFA4L2 CPA4 CXCL1 CXCR4 CYP1A1 CYP1B1 CYP24A1 CYP4F3 CYSRT1 DAB2 DISP3 DKK3 DLC1 DLK2 E2F7 EDC3 EDN1 EGLN3 EGR1 EGR3 EIF3CL ENO2 ENTPD8 EPGN EPHA3 EPHB1 EPOP EREG ESM1 ETNK2 ETV4 ETV5 FAIM2 FAM20C FBXO30 FBXO5 FEZ1 FGFBP1 FGFR4 FGR FLRT3 FNDC4 FOXA3 FST FTH1 FTL FZD10 FZD8 G0S2 G6PD GALNT9 GAREM2 GCLM GCNT3 GCOM1 GJB6 GLUL GNMT GPER1 GPR153 GPX2 H2AC21 HBEGF HILPDA HJURP HLA-DMB HMOX1 HRNR HYAL1 IFIT2 IL19 IL1RAP IL20 IL24 IL33R IL36R IP6K3 IRX6 ITGB7 JPH2 KCNIP3 KCNJ11 KCNJ5 KIF21B KRT14 KRT24 KRT6A KRT6B KRT6C KYNU LARGE2 LGALS1 LGALS7B LOX LOXL2 LPAR6 LRP12 LRP8 LRRC75A LY9 MAB21L3 MACIR MAF MAFG MDGA1 ME1 MEX3D MMP1 MPP2 MSRB3 MT1A MT1E MT1F MT1G MT1H MT1M MT1X MT2A MUC2 MUC5AC MXRA5 MYEOV MYO1H MYRF NCCRP1 NFE2 NFKBIA NKX1-2 NMB NOS2 NRCAM OCA2 ODC1 OLFM1 OSGIN1 P2RY2 PANX2 PCP4L1 PDGFB PFKFB3 PFKFB4 PGD PGF PHACTR1 PITX1 PKIA PKP1 PLAAT5 PLAT PLOD2 PNCK POFUT4 POSTN PPP1R3B PRAM1 PRIMA1 PRODH PRR11 PTPRR RAB30 RAB4B RAB5IF RAET1L RASSF3 RDH10 REN RFLNB RGPD3 RGS16 RIMKLA RND1 RNF144B RPL36A RPP25 RPS10 RTN4R RTN4RL2 S100A8 S100A9 SACK1D SCN1B SCNN1G SECTM1 SEMA3B SERPINB7 SFN SGPP1 SHISA2 SHISA7 SHISAL1 SIM2 SLC10A6 SLC1A5 SLC26A9 SLC28A1 SLC30A1 SLC30A2 SLC47A1 SLC6A15 SLC7A11 SLC7A5 SLC9B1 SOCS2 SOWAHD SP6 SPDEF SPRR1B SRXN1 ST8SIA5 STAC2 STC1 STC2 SUSD3 SYDE1 SYN1 SYNGR3 SYNPO TCAF2 THBD TICRR TIMP1 TIPARP TKT TMEM200A TMEM92 TMPRSS11F TNFAIP3 TNFSF10 TNNC1 TNS1 TPCN1 TPRA1 TRIB3 TSPAN7 TULP1 TXN UGT1A1 UGT1A10 UGT1A6 UGT1A7 ULBP1 USH1G VGLL3 WNT10A ZBED2 ZDHHC18 ZNF395

Column: 12920_2022_1215_MOESM1_ESM.xlsx-24hrs_WS-CM-Unnamed_9
Genes (301): ABCC3 ADAMTS1 AHRR AJAP1 AKR1C1 AKR1C2 AKR1C3 ALAS1 ALDH1A3 ALOX12 ANGPTL4 ANKDD1A ANO1 ANXA10 AQP5 AQP6 AREG ARTN ASB2 ASCL2 ASNS ATP13A2 AURKB BEGAIN BICDL1 C11orf96 C2CD4A C5AR2 CA9 CABYR CALB2 CBX2 CCNA2 CDC25B CDK18 CEACAM1 CEACAM5 CEACAM6 CEACAM7 CHAC1 CHRNA7 CHST1 CHTF8 CILP2 CLDN10 CLDN9 CLEC2B CLMP CLSPN CNN3 CNTNAP2 COL8A2 COXFA4L2 CPA4 CXCL1 CXCR4 CYP1A1 CYP1B1 CYP24A1 CYP4F3 CYSRT1 DAB2 DISP3 DKK3 DLC1 DLK2 E2F7 EDC3 EDN1 EGLN3 EGR1 EGR3 EIF3CL ENO2 ENTPD8 EPGN EPHA3 EPHB1 EPOP EREG ESM1 ETNK2 ETV4 ETV5 FAIM2 FAM20C FBXO30 FBXO5 FEZ1 FGFBP1 FGFR4 FGR FLRT3 FNDC4 FOXA3 FST FTH1 FTL FZD10 FZD8 G0S2 G6PD GALNT9 GAREM2 GCLM GCNT3 GCOM1 GJB6 GLUL GNMT GPER1 GPR153 GPX2 H2AC21 HBEGF HILPDA HJURP HLA-DMB HMOX1 HRNR HYAL1 IFIT2 IL19 IL1RAP IL20 IL24 IL33R IL36R IP6K3 IRX6 ITGB7 JPH2 KCNIP3 KCNJ11 KCNJ5 KIF21B KRT14 KRT24 KRT6A KRT6B KRT6C KYNU LARGE2 LGALS1 LGALS7B LOX LOXL2 LPAR6 LRP12 LRP8 LRRC75A LY9 MAB21L3 MACIR MAF MAFG MDGA1 ME1 MEX3D MMP1 MPP2 MSRB3 MT-ND1 MT1A MT1E MT1F MT1G MT1H MT1M MT1X MT2A MUC2 MUC5AC MXRA5 MYEOV MYO1H MYRF NCCRP1 NFE2 NFKBIA NKX1-2 NMB NOS2 NRCAM OCA2 ODC1 OLFM1 OSGIN1 P2RY2 PANX2 PCP4L1 PDGFB PFKFB3 PFKFB4 PGD PGF PHACTR1 PITX1 PKIA PKP1 PLAAT5 PLAT PLOD2 PNCK POFUT4 POSTN PPP1R3B PRAM1 PRIMA1 PRODH PRR11 PTPRR RAB30 RAB4B RAB5IF RAET1L RASSF3 RDH10 REN RFLNB RGPD3 RGS16 RIMKLA RND1 RNF144B RPL36A RPP25 RPS10 RPSA2 RTN4R RTN4RL2 S100A8 S100A9 SACK1D SCN1B SCNN1G SECTM1 SEMA3B SERPINB7 SFN SGPP1 SHISA2 SHISA7 SHISAL1 SIM2 SLC10A6 SLC1A5 SLC26A9 SLC28A1 SLC30A1 SLC30A2 SLC47A1 SLC6A15 SLC7A11 SLC7A5 SLC9B1 SOCS2 SOWAHD SP6 SPDEF SPRR1B SRXN1 ST8SIA5 STAC2 STC1 STC2 SUSD3 SYDE1 SYN1 SYNGR3 SYNPO TCAF2 THBD TICRR TIMP1 TIPARP TKT TMEM200A TMEM92 TMPRSS11F TNFAIP3 TNFSF10 TNNC1 TNS1 TPCN1 TPRA1 TRIB3 TSPAN7 TULP1 TXN UGT1A1 UGT1A10 UGT1A6 UGT1A7 ULBP1 USH1G VGLL3 WNT10A ZBED2 ZDHHC18 ZNF395

Column: 12920_2022_1215_MOESM1_ESM.xlsx-DEGs_dose_vs_time-Genes
Genes (401): ABCC3 ABLIM2 ACKR3 ADAMTS1 ADAMTS15 ADAMTS7 ADCY1 ADM AHRR AJAP1 AKR1C1 AKR1C2 AKR1C3 ALAS1 ALDH1A3 ALOX12 ANGPTL4 ANKDD1A ANKRD37 ANO1 ANXA10 AOC3 AQP2 AQP5 AQP6 AREG ARTN ASB2 ASCL2 ASNS ATP13A2 AURKB B3GNT6 BEGAIN BEST1 BICDL1 BMF C11orf96 C2CD4A C2CD4B C5AR2 CA9 CABYR CALB2 CARD11 CAV1 CBX2 CCL22 CCNA2 CD300A CDC25B CDK18 CEACAM1 CEACAM5 CEACAM6 CEACAM7 CHAC1 CHRNA7 CHST1 CHTF8 CILP2 CISH CKM CLCF1 CLDN10 CLDN9 CLEC2B CLMP CLSPN CNN3 CNTNAP2 COL3A1 COL8A2 COXFA4L2 CPA4 CXCL1 CXCR4 CYP1A1 CYP1B1 CYP24A1 CYP4F3 CYSRT1 DAB2 DDX25 DEPP1 DISP3 DKK3 DLC1 DLK2 DUSP2 E2F7 EDC3 EDN1 EDN2 EEF1A2 EFNA1 EGLN3 EGR1 EGR3 EIF3CL ENO2 ENPP1 ENTPD8 EPGN EPHA3 EPHB1 EPHX4 EPOP EREG ESM1 ETNK2 ETV4 ETV5 F2RL3 FAIM2 FAM110B FAM20C FAM89A FBXO30 FBXO5 FERMT3 FEZ1 FGF1 FGFBP1 FGFR4 FGR FLRT3 FNDC4 FOSL1 FOXA3 FOXE1 FOXI1 FOXN1 FST FTH1 FTL FZD10 FZD8 G0S2 G6PD GALNT9 GAREM2 GAS1 GCLM GCNT3 GCOM1 GJB1 GJB6 GLUL GMNC GNG7 GNMT GPER1 GPR153 GPR68 GPRC5A GPX2 H2AC21 HAS2 HBEGF HGFAC HILPDA HJURP HK2 HLA-DMB HMOX1 HRNR HYAL1 IFIT2 IFNE IL19 IL1RAP IL1RN IL20 IL24 IL33R IL36R IL6 IP6K3 IRX6 ITGB7 JPH2 KCNH8 KCNIP3 KCNJ11 KCNJ5 KDR KIF21B KIF26A KRT14 KRT24 KRT40 KRT6A KRT6B KRT6C KRT86 KYNU LARGE2 LDHA LGALS1 LGALS7B LHX4 LOX LOXL2 LPAR6 LRP12 LRP8 LRRC75A LY9 MAB21L3 MACIR MAF MAFG MDGA1 ME1 MEX3D MIMS1 MMP1 MN1 MPP2 MSRB3 MT-ND1 MT1A MT1E MT1F MT1G MT1H MT1M MT1X MT2A MUC2 MUC5AC MXRA5 MYEOV MYO1H MYRF MYZAP NCCRP1 NDRG1 NFE2 NFKBIA NFKBID NID2 NKX1-2 NMB NOS2 NPTX1 NRCAM OCA2 ODC1 OLFM1 OR13A1 OR4Q3 OSGIN1 OVOL1 P2RY2 PAG1 PANX2 PCK1 PCP4L1 PDGFA PDGFB PFKFB3 PFKFB4 PGD PGF PHACTR1 PIF1 PITX1 PKIA PKP1 PLAAT5 PLAT PLAU PLIN2 PLOD2 PNCK POFUT4 POSTN PPARG PPP1R3B PPP1R3C PPP1R3G PRAM1 PRIMA1 PRODH PRR11 PSRC1 PTGS2 PTHLH PTPRR RAB30 RAB4B RAB5IF RAET1L RAPGEF3 RASSF3 RDH10 REN RFLNB RGPD3 RGS16 RGS2 RHOH RIMKLA RND1 RNF144B RPL36A RPP25 RPS10 RPSA2 RTN4R RTN4RL2 S100A8 S100A9 SACK1D SCN1B SCNN1G SECTM1 SEMA3B SERPINB4 SERPINB7 SFN SGPP1 SHISA2 SHISA7 SHISAL1 SIM2 SLC10A6 SLC16A1 SLC1A5 SLC26A9 SLC28A1 SLC2A3 SLC30A1 SLC30A2 SLC47A1 SLC6A15 SLC7A11 SLC7A5 SLC9A2 SLC9B1 SOCS1 SOCS2 SOWAHD SOX9 SP6 SPDEF SPOCD1 SPRR1B SPRY1 SRXN1 ST8SIA5 STAC2 STC1 STC2 STON1 SUSD3 SYDE1 SYN1 SYNGR3 SYNPO TCAF2 TESC TG TGM1 THBD THEMIS2 TICRR TIMP1 TIPARP TKT TMC7 TMEM200A TMEM92 TMPRSS11F TNFAIP3 TNFSF10 TNFSF12 TNNC1 TNS1 TPCN1 TPRA1 TRIB3 TRIM46 TSPAN7 TULP1 TXN UGT1A1 UGT1A10 UGT1A4 UGT1A6 UGT1A7 ULBP1 USH1G VGLL3 WFDC5 WNT10A ZBED2 ZDHHC18 ZNF395

Column: 12920_2022_1215_MOESM2_ESM.docx-1-Ensembl_ID
Caption: donors affected RNA-seq results (see Methods). Primary NHBE cultures from 4 donors (Additional file **2**)  Additional file 2. Supplementary Tables 1–5 and Supplementary Figures 1 and 2
Genes (9): CBX4 CCN2 FOSB HEY1 IFFO2 IQCJ-SCHIP1 PALLD SRF TUFT1

Column: 12920_2022_1215_MOESM2_ESM.docx-1-Gene_name
Caption: donors affected RNA-seq results (see Methods). Primary NHBE cultures from 4 donors (Additional file **2**)  Additional file 2. Supplementary Tables 1–5 and Supplementary Figures 1 and 2
Genes (8): CBX4 CCN2 FOSB HEY1 IQCJ-SCHIP1 PALLD SRF TUFT1

Column: 12920_2022_1215_MOESM2_ESM.docx-2-Ensembl_ID; 12920_2022_1215_MOESM2_ESM.docx-2-Gene_Name
Caption: donors affected RNA-seq results (see Methods). Primary NHBE cultures from 4 donors (Additional file **2**)  Additional file 2. Supplementary Tables 1–5 and Supplementary Figures 1 and 2
Genes (45): AHRR AJAP1 ALDH1A3 APLN ARTN C5AR2 CLEC2B CXCR4 CYP1B1 EPGN FGFBP1 FGR FLNC FOXE1 FZD10 FZD8 HILPDA HMOX1 IL19 IL20 IL24 IL33R ITGB7 LOX LPAR6 MAB21L3 NKD2 OCA2 ODC1 PGF PLAT PTGS2 REN RGS16 RPP25 SHISA7 SPDEF SRXN1 STC1 TCAF2 THBD TIPARP TPRA1 UGT1A6 UGT1A7
